Gene lists read by software from the paper's tables and supplementary files (Rummagene). Names were converted to human gene symbols, whatever the organism studied; row order is not kept.

Genes (13): ZNF839 NALF1 RP1L1 TPTE2 HLX NOP9 RPL14 CACNA1D SBK3 SUSD2 CHIT1 TMEM247 HAVCR1
Column: TCA-12-1917.nxml--Gene
Caption: bioinformatic analysis was performed according to the WES data (Figure 2(c)). A total of **1**  Somatic gene mutations by whole exome sequencing (WES)TPTE2SUSD2CHIT1RPL14RP1L1HLXFAM155ANOP9ZNF839SBK3TMEM247CACNA1DHAVCR1

Paper: PMC8201536
